Gene lists read by software from the paper's tables and supplementary files (Rummagene). Names were converted to human gene symbols, whatever the organism studied; row order is not kept.

Genes (68): XYLB, SENP3, SORBS3, RHOT2, PMM1, CCNT1, KDM6A, NOP58, MAPK3, PLSCR1, TMEM39B, KIF1C, HNRNPA2B1, TIAM1, C20orf96, NADSYN1, PTPN13, SUPT20H, COL25A1, SNX5, EXOC7, AURKA, ABHD6, ATG13, MYCBP2, ARHGEF11, RBM25, CHEK1, TMEM69, ATP13A3, GINS1, FLVCR1, ANGEL2, NPAS1, NRM, SLC66A2, MORF4L2, PCNX2, FAM168B, SUGP2, RO60, TPRA1, STX16, MBD1, FAM168A, XRCC3, STRADA, TMPO, RBBP9, HNRNPD, LSM14B, ATP11C, EIF3M, APC, RPP14, TANGO2, NIPA2, BCAT1, SAMD10, SLC29A2, ANAPC1, SFXN1, MDM4, RALY, U2SURP, AKIP1, BRSK2, TSEN15
Column: SupplementalTable_S5.xlsx-CE_skip_89-Unnamed_2

Genes (45): BRCC3, CSNK1D, CSNK1G3, WAC, PHYHD1, ZFAND6, DCAF11, SLAIN2, IFT54, SUZ12, TSC2, ALDH5A1, SPINDOC, BANF1, EIF4H, FAM3A, DNAJC25-GNG10, KITLG, TMEM143, PTGR2, KANSL1, THYN1, SELENOO, SETX, KDM5B, FUBP3, BAG6, TNRC18, ARHGEF10, TPD52L1, IGSF3, LARP4, PRKD1, XIAP, ARMC6, SYVN1, ROCK1, AGAP3, HNRNPC, MTSS2, ASCC2, PCM1, LRRC42, PGS1, RNF38
Column: SupplementalTable_S5.xlsx-CE_include_68-Unnamed_2

Genes (96): TATDN2, OBSL1, BRPF1, GRHPR, NUP210, SPATA20, PLXNA1, NID1, LCP1, SRSF2, AHCYL1, LRP1, H2AC19, MTCL3, H3C15, ATP1A3, BTBD2, LRCH2, H2BC15, FANCD2, TP53, PAN2, NISCH, MAGED4B, DPYSL2, AHNAK2, PTPRS, RECQL4, CTSZ, CELSR3, MAGED4, CBS, CPT1B, XAB2, COL5A1, SFRP1, CACNA1H, SHC2, DIP2C, GHDC, PLEKHG4, SIAE, STMN3, OGDHL, COL6A2, AGBL5, MAN2C1, ABCA3, PCDH19, MTA1, ACAD11, ADGRA2, H3C14, DPYSL4, SFI1, H2BC5, IQSEC1, IQGAP3, RASL10B, NLGN2, PNPLA4, LTBP4, NCAM1, NOTCH3, VIM, H1-4, PI4KA, LAMA5, ZNF91, LAMB2, HMG20B, NBEAL2, GNG4, NT5M, SPARC, SPTBN2, GAA, H2AC18, JPH3, GSPT2, WDR90, PACS2, MTCL2, DDR2, AGAP9, RNF213, COL6A1, NT5DC2, ARFIP2, MRC2, AKR1B1, AFF2, H3C13, INF2, DDX17, PLP2
Column: SupplementalTable_S5.xlsx-up-regulated_genes_99-Unnamed_6

Genes (80): TSPAN12, STC2, PCDH10, SEPHS2, NEFM, NRP2, ADM, COL2A1, PRTG, KTN1, HSPA5, DSC3, GPR50, SPEN, EIF4G1, NEFL, SFT2D1, MARVELD2, CANX, ATAD3B, FLVCR1, ENPP2, IER5, GLA, EDA2R, ALDH1A2, DNAJB11, CA2, CTPS1, ATP13A3, HYOU1, DSP, NLRP1, MYO6, ID3, BMP2, FAM3C, RPRM, INSIG1, HMGB3, EMILIN2, FBXO42, POLR3G, NUS1, ANP32B, XBP1, SC5D, RBM39, DIAPH1, DLL1, CCDC50, SLC7A11, ATP1A1, MAN1A1, CALR, B3GALT1, ATAD3A, GLS, TNFRSF10B, SLC16A7, GLUL, PTCHD4, PKP3, GUSB, NDRG1, ADAMTS1, BAZ1A, MAFB, SLC6A15, MGST1, TNPO1, EMC1, LRATD2, SLC38A2, ZCCHC12, COL12A1, H2AC8, ZNHIT6, HACD3, KCTD12
Column: SupplementalTable_S5.xlsx-down-regulated_genes_83-Unnamed_6

Genes (130): RBM25, SUGP2, STRADA, NPAS1, ARMC6, LARP4, PCM1, NADSYN1, EIF4H, PGS1, RALY, ARHGEF10, EXO1, GINS1, RBBP9, FAM168B, FAM3A, SAMD10, TMEM69, SORBS3, ANAPC1, XIAP, AGAP3, KDM6A, NIPA2, PHF3, IGSF3, ANGEL2, FAM168A, TSC2, ADIPOR2, DCAF11, THYN1, BRSK2, GPBP1L1, ANAPC11, KDM5B, YAP1, PBRM1, DNAJC25, HNRNPA2B1, WAC, MORF4L2, TNRC18, LRRC42, ATP13A3, FIP1L1, TSEN15, AURKA, GRAMD1A, PTPN13, KANSL1, JMJD8, EIF3M, XYLB, PTGR2, TPD52L1, HNRNPC, LSM14B, PTPRS, SAMD4B, CCNT1, APC, ATG13, PYCR1, TPRA1, PRKAR2A, MTIF2, ROCK1, TLE4, BRCC3, IFT54, HNRNPD, MBD1, PRKD3, CSNK1D, SLC29A2, TMEM39B, DNAJC25-GNG10, SETX, CHEK1, ARHGEF11, SUZ12, ASCC2, PLSCR1, ATP11C, EXOC7, FDFT1, FUBP3, EIF4A1, ALDH5A1, CSNK1G3, PHYHD1, NRM, PRKD1, SNX5, MAPK3, NOP58, PMM1, U2SURP, TIAM1, TM2D3, RHOT2, MDM4, GAPVD1, SFXN1, BANF1, STX16, BAG6, MRPS18C, MYCBP2, COL25A1, SYVN1, TMEM143, TMPO, RBCK1, ABHD6, BCAT1, KIF1C, AARSD1, KITLG, C20orf96, XRCC3, FLVCR1, RPP14, RNF38, ZFAND6, SLAIN2, AKIP1, KDM2B
Column: SupplementalTable_S5.xlsx-CE_containing_genes_133-Unnamed_6

Genes (8): ATP13A3, TPRA1, PYCR1, STX16, TM2D3, FIP1L1, MRPS18C, ATP11C
Column: SupplementalTable_S7.xlsx-CE_events-Unnamed_2

Paper: PMC10546975
